Paper: PMC10994244 (part 5 of 6)
Gene lists read by software from the paper's tables and supplementary files (Rummagene). Names were converted to human gene symbols, whatever the organism studied; row order is not kept.

Column: MOL2-18-866-s001.xlsx-Meso11-Symbol
Genes (1613): ABAT, ABCA1, ABCA3, ABCB6, ABCC3, ABCC5, ABHD12, ABHD16A, ABHD4, ABI3BP, ABLIM2, ACAP2, ACHE, ACP6, ACSF2, ACSL5, ACTA2, ACTL6A, ACTN2, ACTN4, ACTR3C, ACTR5, ADAMTS12, ADAMTS14, ADAMTS15, ADAMTS3, ADAMTS5, ADAMTSL4, ADCY6, ADCYAP1, ADGRD1, ADGRF5, ADGRG1, ADM, AFAP1L1, AFF1, AGA, AHCYL2, AHNAK, AIMP2, AJUBA, AK3, AK4, AK5, AKAP12, AKAP13, AKIP1, AKR1C1, AKR1C3, ALAD, ALDH1A2, ALDH1B1, ALDH3A2, ALDH5A1, ALPK2, ALPL, ALYREF, AMH, AMIGO1, AMPD3, ANGPTL4, ANK1, ANK2, ANKRD42, ANLN, ANP32A, ANP32B, ANP32E, ANPEP, AP1M2, AP1S3, AP3B2, AP3M2, AP5Z1, APCDD1L, APLN, APLP1, APOL1, APOL2, APOL6, APPBP2, ARAP2, ARF6, ARFGEF3, ARHGAP11A, ARHGAP11B, ARHGAP22, ARHGAP26, ARHGEF19, ARHGEF3, ARHGEF37, ARHGEF40, ARL4A, ARMC9, ARMCX3, ARRB1, ARRB2, ARRDC4, ARSB, ARSG, ASAH1, ASF1B, ASPM, ASPNAT, ASPSCR1, ATF5, ATF6, ATM, ATOSA, ATOSB, ATP10D, ATP6AP2, ATP6V0A1, ATP6V1C1, ATP7B, ATP9A, AURKA, AURKB, AXL, B3GALT2, B3GAT3, B3GNT2, B4GALT1, B4GALT4, B4GAT1, BACE2, BAHCC1, BAMBI, BARD1, BAX, BBC3, BCHE, BCL2L12, BCL6, BDNF, BEX4, BFSP1, BHMT2, BICC1, BICDL1, BICRA, BID, BIRC5, BLCAP, BLVRB, BNC2, BRIX1, BRPF3, BRWD3, BSN, BST1, BTF3, BTN3A1, BTN3A2, BTN3A3, BUB1, BUB1B, BYSL, C1GALT1C1, C1QBP, C1QL1, C1QTNF1, C1QTNF5, C1S, C2, C2CD2, C2CD3, C3, C4A, C4B, C4BPA, C9, CACNA1C, CACNA2D1, CACNG4, CACTIN, CADM3, CALB2, CALCOCO1, CALD1, CAMK2D, CAP2, CAPN12, CARD10, CARHSP1, CASS4, CASTOR2, CAVIN2, CAVIN3, CCDC148, CCDC97, CCL2, CCL5, CCN2, CCNA2, CCNB1, CCNB2, CCND3, CCNF, CCNYL1, CCPG1, CCSAP, CD109, CD14, CD40, CD47, CD68, CD82, CD9, CD99L2, CDC14B, CDC20, CDC25B, CDCA2, CDCA3, CDCA5, CDCA7, CDCA8, CDH1, CDH3, CDH6, CDH8, CDK1, CDK18, CDK6, CDKN1C, CDKN2C, CDKN3, CDS2, CEBPB, CEMIP2, CENPE, CENPV, CEP55, CEP57, CERCAM, CFAP57, CFB, CFH, CFI, CFLAR, CHD5, CHI3L1, CHPF, CHPF2, CHRDL1, CIMIP2A, CIP2A, CIRBP, CKAP2L, CKB, CKS2, CLASRP, CLCA2, CLCF1, CLCN4, CLDN1, CLEC11A, CLIC3, CLIP3, CLIP4, CLN8, CLSTN2, CLSTN3, CLU, CMSS1, CNKSR2, CNST, CNTNAP1, CNTRL, COA7, COBL, COL1A1, COL4A1, COL4A4, COL5A3, COL6A1, COL6A2, COL6A3, COL8A1, COLGALT2, COPS6, COPZ2, COQ8B, CPA4, CPEB2, CPEB4, CPED1, CPQ, CRABP2, CREB3L1, CREBRF, CREBZF, CREG1, CRELD1, CRISPLD1, CRISPLD2, CRYAB, CSF2RA, CSF2RB, CSKMT, CTDNEP1, CTH, CTNNAL1, CTSB, CTSD, CTSF, CTSO, CXADR, CXXC5, CYB561, CYB561D1, CYB5R1, CYBRD1, CYLD, CYP1B1, CYP26B1, CYP2S1, CYP4V2, DAB2, DAPK2, DAZAP1, DBF4, DCBLD2, DCPS, DDA1, DDR2, DDX39A, DDX46, DDX51, DDX60L, DEGS1, DENND2B, DENND4B, DEPDC1, DEPTOR, DGKD, DHCR24, DHFR, DHODH, DHRS1, DHX34, DIO2, DIP2C, DIPK1A, DISC1, DISP1, DISP2, DKK1, DLGAP5, DMXL2, DNA2, DNAH5, DNAJC6, DNASE1L1, DNASE2, DNER, DOCK11, DOCK7, DOCK8, DOT1L, DPP4, DPP9, DRAM1, DRC11, DSC2, DSG2, DSP, DSTN, DTX4, DTYMK, DUS3L, DUSP1, DYNC2I2, DYSF, DZIP1L, E2F2, E2F7, E2F8, EBNA1BP2, ECSCR, ECSIT, EEF1A2, EEIG2, EFEMP2, EFNA5, EGFL7, EIF3E, EIF4A1, EIF4EBP2, EIF5A2, ELF3, ELFN1, ELFN2, ENC1, ENDOD1, ENOSF1, ENPP1, ENPP4, ENPP5, ENTPD7, EPAS1, EPB41, EPB41L1, EPB41L4B, EPB41L5, EPG5, EPHA2, EPHA4, ERAP1, ERBB3, ERCC1, ERCC6L, ERICH5, ESPL1, ETAA1, ETV5, ETV7, EVI2A, EVI2B, EXO1, EXOSC2, EXPH5, EZH2, F2R, F2RL2, F3, FAM110A, FAM110B, FAM110C, FAM111B, FAM114A1, FAM124A, FAM13B, FAM167A, FAM171A2, FAM219B, FAM234A, FAM3C, FAM8A1, FAP, FAT2, FAT3, FAT4, FBL, FBLN7, FBN2, FBP1, FBXL16, FBXL17, FBXL20, FBXO2, FBXO44, FBXO5, FCGRT, FGF5, FGFR2, FH, FHDC1, FHL2, FICD, FJX1, FKBP14, FN1, FN3K, FNIP2, FOSL1, FOXL2NB, FOXM1, FOXN3, FPR1, FRK, FRMPD1, FRY, FUS, FZD1, G6PD, GAB1, GABARAPL1, GABRE, GADD45B, GALE, GALNT5, GALNT7, GAS1, GAS2L3, GATA3, GATA6, GATAD1, GBA1, GBP1, GBP2, GBP3, GBP4, GCH1, GCLC, GCNT1, GCNT2, GCNT4, GDE1, GDPD5, GFPT1, GGT5, GJA5, GLB1, GLCCI1, GLI2, GLIS3, GLMP, GLRX, GLYAT, GM2A, GNAZ, GNPTAB, GNPTG, GNS, GPATCH4, GPC6, GPLD1, GPNMB, GPR137B, GPR143, GPR153, GPR155, GPR39, GPRC5B, GPRIN2, GPX4, GRAMD2B, GREB1, GRN, GSN, GSTM2, GTF3A, GTSE1, GXYLT2, H1-0, H1-1, H1-10, H1-2, H1-3, H1-4, H1-5, H2AC11, H2AC12, H2AC13, H2AC14, H2AC15, H2AC16, H2AC17, H2AC20, H2AC21, H2AC4, H2AC7, H2AC8, H2AJ, H2AX, H2BC11, H2BC12, H2BC13, H2BC14, H2BC15, H2BC17, H2BC18, H2BC21, H2BC3, H2BC5, H2BC9, H3-3A, H3-3B, H3C1, H3C10, H3C11, H3C12, H3C13, H3C2, H3C3, H3C4, H3C7, H4C1, H4C13, H4C2, H4C3, H4C4, H4C5, H4C6, H4C8, HACD3, HAGH, HCN1, HDGF, HEBP1, HEG1, HEXB, HFE, HGSNAT, HHAT, HHIPL1, HHIPL2, HIF1A, HINT3, HIVEP2, HJURP, HKDC1, HLA-A, HLA-B, HLA-C, HLA-E, HLA-F, HLA-G, HMGB1, HMGB2, HMGN2, HMMR, HNRNPA1, HNRNPA2B1, HNRNPA3, HNRNPD, HNRNPDL, HNRNPH3, HNRNPM, HNRNPR, HNRNPUL1, HOXA2, HOXA3, HOXA5, HPRT1, HPS5, HRH1, HRH2, HSD3B1, HSPA2, HSPB6, HSPBP1, HTR1D, HYI, HYLS1, ICAM1, ID2, ID4, IDH1, IDH2, IER2, IER5L, IFI35, IFI6, IFIT2, IFIT3, IFNGR1, IGF2R, IGFBP2, IGFBP3, IGFBP7, IKBKG, IKZF2, IL20RB, IL21R, IL32, IL6, ILF2, ILF3, IMPDH2, INCENP, INHBB, INPP1, INSIG2, INTS6L, IPMK, IPO4, IQCK, IQSEC2, IRF1, IRS1, IRX3, ITGA7, ITGAV, ITPK1, ITPKB, ITPRIP, IVNS1ABP, JADE2, JAG1, JAG2, JAZF1, JCAD, JMY, JPH1, JUNB, JUND, JUP, KALRN, KANK1, KANK2, KCNC4, KCNE3, KCNK5, KCNMB4, KCNN2, KCNQ5, KCNS2, KCNT2, KCP, KCTD20, KDELR3, KIAA0319L, KIAA0930, KIAA1217, KIF11, KIF14, KIF15, KIF18A, KIF18B, KIF22, KIF23, KIF26B, KIF2C, KIF3C, KIF4A, KIFC1, KLF2, KLF4, KLF5, KLF9, KLHDC8B, KLHL21, KLHL24, KLHL29, KNL1, KNOP1, KRAS, KRT7, L1CAM, LACC1, LAMA3, LAMA4, LAMB1, LAMB2, LAMB3, LAMC2, LATS2, LAYN, LBR, LCORL, LDAF1, LDB2, LDLRAP1, LEPR, LEPROT, LGALS3BP, LGMN, LHFPL6, LIF, LIFR, LIG1, LIG3, LIMCH1, LIMK2, LIPA, LMBRD2, LMNA, LMNB1, LMNB2, LNPEP, LONRF2, LOX, LPXN, LRIG3, LRP1, LRP10, LRP12, LRRC1, LRRC3, LRRC32, LRRC75A, LRRC8A, LRRN2, LRRN4CL, LSM2, LTF, LUM, LURAP1L, LXN, LYN, LYPD1, LYPD6B, LZTS3, MACF1, MAD2L1, MAGED1, MAN2A1, MAN2A2, MAN2B1, MAN2B2, MAN2C1, MANBA, MAOA, MAP1LC3B, MAP3K20, MAP3K5, MAP3K7CL, MAPK13, MAPK8IP2, MAPT, MARCKS, MARVELD1, MAST4, MAT2A, MAZ, MB21D2, MBD3, MCFD2, MCM10, MCOLN1, MCTP2, MDGA1, MDM4, MEAK7, MECOM, MED16, MEST, METAP1, METTL21A, METTL8, MEX3B, MFAP5, MFRP, MFSD1, MFSD6, MGAT4A, MGAT5, MGAT5B, MID1, MIDN, MIMS2, MINDY2, MLLT11, MLPH, MMP14, MMP15, MMP16, MMP19, MMP2, MOAP1, MOB1B, MOGS, MORC4, MORN4, MOSPD1, MPZL1, MPZL3, MR1, MRAP2, MRC2, MRPL11, MRPL12, MRPL28, MRPL3, MRPL48, MRPL58, MRRF, MTSS1, MTUS2, MUS81, MX1, MXD4, MXRA5, MYBL2, MYCBP2, MYCL, MYL9, MYLK, MYO1B, MYO1D, MYO5C, MYORG, NABP1, NADK2, NAPRT, NARS2, NAT10, NATD1, NAV3, NBEAL1, NBL1, NBPF10, NBPF14, NBPF26, NCAM2, NCAPD2, NCAPG2, NCAPH, NCAPH2, NCEH1, NCK1, NCSTN, NDC80, NDFIP2, NDRG3, NDUFA9, NDUFB8, NECAP2, NECTIN1, NEDD4L, NEIL1, NEK2, NELFCD, NEO1, NET1, NEU1, NEURL1B, NFASC, NFAT5, NFE2L1, NFE2L3, NFIA, NFKB2, NFKBIE, NFKBIZ, NFYB, NGEF, NHERF2, NHLRC3, NID2, NIPA1, NIPAL1, NIPAL3, NISCH, NME1, NMT2, NOC4L, NOCT, NOL12, NOP2, NOP53, NOP58, NOTCH2, NOTCH3, NOX1, NPB, NPC1, NPDC1, NPNT, NPPB, NPR1, NPR3, NQO1, NRAS, NRBP2, NRM, NRP1, NRP2, NSD2, NSUN5, NT5C, NUAK1, NUDT21, NUF2, NUPR1, NUSAP1, OAS2, ODC1, OLFML1, OLR1, OPHN1, OPTN, OR2I1, ORC1, ORMDL3, OSBPL1A, OSMR, OSR1, OSTM1, P2RY6, P3H2, P4HA1, P4HA2, P4HA3, PABPN1, PAG1, PAGR1, PAM, PANX2, PAPSS2, PARD3B, PARP14, PARP8, PAXX, PBK, PBX1, PBX3, PBXIP1, PCBD1, PCDH10, PCDHA1, PCDHA10, PCDHA11, PCDHA12, PCDHA13, PCDHA2, PCDHA3, PCDHA4, PCDHA5, PCDHA6, PCDHA7, PCDHA8, PCDHA9, PCDHAC1, PCDHAC2, PCDHGA1, PCDHGA10, PCDHGA11, PCDHGA2, PCDHGA3, PCDHGA4, PCDHGA5, PCDHGA6, PCDHGA7, PCDHGB2, PCDHGB3, PCDHGB7, PCDHGC4, PCDHGC5, PCIF1, PCLAF, PCMTD1, PCNA, PCNX1, PCSK1, PCSK1N, PCSK6, PCSK7, PCYOX1, PDE2A, PDE5A, PDE7B, PDGFA, PDGFRB, PDLIM3, PDPN, PDZD2, PDZK1IP1, PEAR1, PEDS1, PERP, PEX6, PFAS, PGAM2, PGAP6, PGM1, PGM2L1, PHACTR1, PHETA1, PHF19, PHGDH, PIEZO1, PIEZO2, PIF1, PIGS, PIGZ, PIK3IP1, PIK3R1, PIK3R3, PIM3, PIMREG, PITPNM3, PITX1, PKP4, PLA2G15, PLA2R1, PLAAT4, PLAT, PLBD2, PLCB3, PLCB4, PLCG2, PLEKHG4, PLEKHG5, PLEKHG6, PLEKHH2, PLEKHM1, PLEKHO2, PLIN2, PLK1, PLK2, PLK4, PLOD1, PLOD2, PLPP3, PLXDC2, PLXNA2, PLXNA3, PLXNB1, PMF1, PMF1-BGLAP, PNMA2, POFUT2, POLD1, POLH, PPAN, PPAN-P2RY11, PPARA, PPFIBP2, PPM1H, PPM1K, PPME1, PPP1R12B, PPP2R2B, PPP2R2D, PRAG1, PRC1, PRDX6, PRELP, PREPL, PRICKLE1, PRICKLE2, PRIM1, PRKAB2, PRKACB, PRKCE, PRKD1, PRMT1, PRNP, PRPF38A, PRPS1, PRR11, PRR5L, PRR7, PRRG1, PRSS23, PRUNE2, PRXL2A, PSEN1, PSG1, PSRC1, PTGIS, PTMA, PTMS, PTN, PTPN1, PTPN14, PTPRB, PTPRH, PTPRM, PTPRQ, PTTG1, PXDN, PYGL, QPRT, RAB11FIP1, RAB11FIP5, RAB26, RAB27B, RAB29, RAB30, RAB6B, RAB8B, RABGAP1L, RACGAP1, RAD1, RALGPS2, RAMP1, RANBP1, RAP2B, RAPGEFL1, RAPH1, RARA, RARRES1, RASAL2, RASSF3, RASSF4, RAVER1, RBM14, RBMX, RCAN1, RCC1, RECK, REEP2, RELB, REPIN1, RETREG1, RETSAT, RFLNB, RFNG, RFTN1, RGL1, RGMB, RGS16, RGS5, RHOB, RHOBTB3, RHOQ, RHOU, RIMS1, RIN1, RIPOR2, RMND5A, RNASE1, RNASEH2A, RND3, RNF103, RNF122, RNF141, RNF144B, RNF150, ROR1, RPF1, RPL10A, RPL13, RPL13A, RPL17, RPL18, RPL21, RPL22L1, RPL23A, RPL24, RPL26, RPL27, RPL3, RPL34, RPL36A, RPL5, RPL7, RPL7A, RPL9, RPS12, RPS13, RPS14, RPS15, RPS15A, RPS16, RPS17, RPS18, RPS21, RPS23, RPS25, RPS27A, RPS29, RPS3A, RPS5, RPS6, RPS6KA4, RPS7, RPS8, RPS9, RPSA, RRAGD, RRP9, RRS1, RSAD2, RSL24D1, RSPH3, RSPO1, RTEL1, RUVBL2, S100A2, S100A3, S1PR1, S1PR2, SAA1, SAA2, SAA2-SAA4, SACK1D, SALL2, SAMD1, SAMD12, SAMD9L, SAPCD2, SAR1A, SARAF, SART1, SASH1, SAT1, SCARB2, SCD, SCD5, SCN9A, SCNN1A, SCPEP1, SDC1, SDC2, SDC4, SEC22B, SEC24A, SECTM1, SEL1L, SELENOM, SELENOW, SELPLG, SEMA3E, SEMA3F, SERINC3, SERINC4, SERINC5, SERPINB9, SERPINE1, SERPINE2, SERPING1, SERTAD4, SETD7, SEZ6L2, SF3B3, SFPQ, SGF29, SGO2, SGTB, SH3PXD2A, SH3RF1, SH3TC2, SHC2, SHCBP1, SHROOM2, SHROOM3, SIK2, SIPA1L1, SKA1, SKA2, SKA3, SKP2, SLAMF7, SLC12A7, SLC17A5, SLC1A1, SLC1A3, SLC22A15, SLC22A23, SLC22A5, SLC25A30, SLC25A5, SLC28A3, SLC29A4, SLC2A10, SLC2A12, SLC2A13, SLC2A3, SLC2A6, SLC31A1, SLC33A1, SLC36A1, SLC37A1, SLC37A3, SLC38A2, SLC38A7, SLC39A11, SLC39A13, SLC39A8, SLC3A1, SLC40A1, SLC43A2, SLC45A4, SLC46A3, SLC49A4, SLC4A4, SLC5A3, SLC6A17, SLC7A5, SLC7A7, SLC8A1, SLC9A7, SLFN5, SLIT2, SLPI, SMAD6, SMARCA1, SMC4, SMG9, SMIM13, SMIM14, SMIM3, SMOC2, SMPD1, SMYD3, SNAI2, SNRPA, SNRPB2, SNRPD1, SNRPE, SNRPF, SNRPG, SNX10, SOCS5, SOD2, SORBS2, SORL1, SORT1, SOWAHD, SPAG5, SPARC, SPC24, SPC25, SPCS3, SPHK1, SPIN4, SPRY4, SPTLC3, SRFBP1, SRGN, SRSF1, SRSF2, SRSF3, SRSF7, SSC5D, SSPN, SSRP1, ST3GAL6, STAB1, STAT1, STAT2, STAT3, STAU2, STEAP1, STEAP2, STMN1, STOML2, STON2, STS, STX12, STX3, SUSD5, SUSD6, SVEP1, SYBU, SYNGR2, SYNPO, SYNPO2L, SYTL2, SZT2, TACC1, TAF1B, TAF1C, TAGLN, TAP1, TAPBP, TBC1D2B, TCF4, TECR, TEK, TENM2, TENT5C, TFAP4, TFDP2, TGFB1, TGFBR1, TGFBR2, TGM2, THAP12, THOC6, TIGD7, TIMM13, TK1, TK2, TLR1, TM4SF20, TM4SF4, TMCC3, TMCO6, TMED3, TMED4, TMEFF2, TMEM130, TMEM132A, TMEM144, TMEM151A, TMEM167A, TMEM170B, TMEM178B, TMEM181, TMEM200A, TMEM229B, TMEM245, TMEM47, TMEM79, TMPO, TMTC1, TMTC2, TNFAIP2, TNFAIP3, TNFAIP8, TNFRSF10B, TNFRSF10D, TNFRSF11B, TNFRSF19, TNFRSF9, TNFSF10, TNFSF4, TNIP1, TNIP3, TNNT1, TNPO1, TNS2, TOB1, TOLLIP, TOMM22, TOMM40, TOR1B, TP53I3, TP53INP1, TP53INP2, TPBG, TPCN1, TPD52L1, TPGS2, TPPP, TPRG1L, TPX2, TRA2B, TRAFD1, TRANK1, TRERF1, TRIB2, TRIM28, TRIM59, TRIM6, TRIOBP, TRNP1, TROAP, TRPC4, TSEN15, TSPAN10, TSPAN14, TSPAN3, TSPAN33, TSPAN9, TSPYL1, TST, TTC27, TTC39B, TTK, TTLL7, TUBA1B, TUBB4A, TUBB4B, TUSC3, TUT7, TXNIP, TXNL1, TYMS, U2AF2, UACA, UBD, UBE2C, UBE2L6, UBE2S, UBQLN2, UHRF1, ULBP2, UPK1B, UPK3B, USP53, USP54, UTP14A, VANGL2, VCAM1, VDR, VGLL3, VGLL4, VLDLR, VNN1, VPS18, VPS37A, VPS41, VPS51, VPS53, VSIR, VSTM2L, VTN, WARS1, WBP2, WDR18, WDR4, WDR47, WDR74, WFS1, WIPI1, WLS, WNK2, WNK4, WNT7B, WNT9A, WSB1, WWC1, WWC2, WWTR1, XYLT1, YIPF3, YIPF6, YPEL2, YPEL5, ZBTB20, ZBTB46, ZBTB47, ZC3H12C, ZDHHC11, ZDHHC6, ZDHHC8, ZDHHC9, ZFP36L2, ZFPM1, ZFYVE1, ZFYVE9, ZMIZ1, ZNF219, ZNF22, ZNF358, ZNF469, ZNF480, ZNF488, ZNF544, ZNF787, ZNF804A, ZNF850, ZNF875, ZSWIM4, ZSWIM8
